Gene lists read by software from the paper's tables and supplementary files (Rummagene). Names were converted to human gene symbols, whatever the organism studied; row order is not kept.

Genes (541): PIP5K1C, ZEB2, CDH1, NQO1, CXCL14, SFN, GRN, PIK3CA, PTPN11, CDH3, SNAI1, CXCL8, FN1, PIK3CB, FBLIM1, TFDP1, CCR7, TLE1, SKP1, CASP9, IDH1, HRC, FER, OGT, SIRT1, CTNNA1, AKT2, PRDX4, ITPRIP, BRCA1, CPT1A, LAMC2, VTN, ETS1, KDR, BCL2L1, SMAD1, CDH2, PDGFRB, CTNNB1, NRF1, PDGFB, MAP2K2, GDF2, BCL2, RPS6KA3, HSPA1A, RAC1, SKI, EPHA2, TRIM31, PPP2R1A, IL1RAP, BAD, JAG1, JUP, ZG16B, SLC39A6, FADD, MMP11, CDK2, USP9X, CASP2, GLO1, CDK1, ADAMTSL1, MAPK14, CTNND1, NFE2L2, BDNF, ABL1, RHOA, NOX4, RALGDS, CD151, PXN, TIAM1, PTEN, SNAI2, ZBTB7A, IGFBP5, TUBB3, S100A11, CALR, TNFRSF1A, BCL2L2, MST1, RB1, SERPINB5, CXCL12, CEBPB, COL4A2, KRAS, RAB1B, ACLY, XRCC5, SP1, CDK11A, LRP1, FYN, VPS37A, ACTB, SLC2A2, ARHGDIA, MGAT5, CRYBA1, SH2B3, SCD, HIF1A, IQGAP1, MAP2K4, PLAU, F10, PRP4K, IL17A, COL13A1, CCND1, KRT18, PLK4, CLU, ARHGDIB, SKP2, FOXA1, TCF7L2, BRCA2, ABHD4, EIF2AK3, MAD2L1, OCLN, BMP2, BID, NRP1, XAF1, RIPK1, MAPK1, ITGA3, PCNA, DOK2, CEACAM3, PHB1, S100A7, DLG1, ANXA2, NOTCH3, CSF1, ANGPTL2, SH3GLB1, CCDC80, HMGA1, SMAD4, MYH9, EGFR, ZNF32, NAMPT, IKZF3, PDCD4, TLN1, EPHB6, SIK2, IRX1, PPP2R2A, SRC, CD24, TGFBR3, AFP, CEACAM6, CAV1, MAP3K7, IGF1R, SOD2, CDC25C, SIK1, VSTM2L, PLG, SPTA1, GRHL2, SLCO1B3, LCK, PDPK1, BCL2L15, HOXA10, PTHLH, HAVCR2, EEF2K, RACK1, ACTG1, APOBEC3G, SLPI, BST2, BMPR2, ZNF304, CDC42, RPS6KB1, LPCAT1, CDKN3, NKX2-1, HTRA1, SFRP1, BSG, MYBBP1A, ANXA5, BRMS1, EZR, ITGA6, PTK7, PTK2B, MCL1, AKT3, TRIM50, ITGAV, RBL2, CRABP2, AKT1, NKX3-1, MUC4, PIK3R3, ROR1, STAT3, CTNNBIP1, MET, GSK3B, CBL, CCN6, TP73, CLDN18, MERTK, EGF, TLE5, PPARG, EDIL3, FAS, DAPK1, CDK11B, ITGB5, STK38, EHMT2, PAK3, EEF1A1, SPP1, LPAR1, CSPG4, RANBP9, INHBB, FBLN7, BAG4, CFLAR, PBK, BIRC5, TNFRSF12A, MYC, CHEK2, NTF3, BAX, IL6, TNC, IRF6, BLNK, SRPX2, GSTP1, ETV4, LDHA, DNMT1, CDKN1B, ITGA8, MMP2, SERPINA1, PPP2CA, TRAF2, PLK1, RAF1, SESN3, PCMT1, MAVS, LTF, UBE2C, ANKRD13C, MYO5A, FOXC2, MAOA, SPIB, CXCR4, MAP2K1, IKBKG, F9, SERPINB1, LMO3, HMCN1, PDGFRA, ITGB4, TP53, MMP9, LYPD1, PIK3C2B, PARP1, SIRT6, CPEB2, STK11, CEACAM5, TLR3, SERPINE1, E2F1, PRDX6, TSG101, KDM3A, MMP3, ILK, HTRA2, CASP3, RBFOX2, FOXO3, RHOC, BMI1, CDKN1A, BMF, PPME1, THBS1, RPS6KA1, ONECUT1, MAPK8, F3, CLDN6, GLUD1, TP63, ITGB1BP1, PDK4, EZH2, CSK, UBE2S, HTRA3, PAK2, ATF4, VEGFA, TNFRSF10B, BAG1, ADCY10, CD44, SDC4, SPINK1, ITGB3, PELP1, ITGA4, PTGS2, PRKCI, SRSF3, FASLG, HGF, KIF14, DOCK1, CEACAM4, LAMA3, CCDC178, HRAS, PIK3R1, PHLDA2, YAP1, ELAVL1, STRN4, CRIPTO, VSNL1, LGALS8, S100A4, PAK4, S100A9, GZMB, C5AR1, STAT6, CDX2, KRT14, TJP1, LAMB3, TWIST1, ABHD2, DYNLL2, CEACAM8, MAPK11, PTRH2, CHUK, HSP90B1, NOS2, MTDH, RELA, PRKCQ, SBSN, BUB1, MAPK3, NDRG1, RAC3, CASP10, KIF2A, PPP2R5A, PECAM1, DAPK2, PYCARD, KLF12, MDM2, ROCK1, CEMIP, SCRIB, PAK1, CDCP1, SMARCE1, ITGA2, PTK2, INSR, PRKAA2, BNIP3, MTA1, ELK1, ACP1, GLI1, BCAR1, PRKD1, TPP2, PIK3R2, SETD2, BRAF, THY1, PRKCA, TSC2, PIK3CG, SLC2A1, CCN1, BTRC, BLTP2, PLAUR, BAK1, ZEB1, SIRT3, IFI27, CRYAB, NTRK1, TIMP1, ITGB1, SMAD7, MUC1, SHC1, LATS2, UCHL1, RHOB, OLFM3, TAGLN, DAP3, ELANE, PPP2R2D, SPHK1, CLDN1, RAD9A, HMOX1, PRDX1, KL, PITPNC1, GLI2, GKN1, KIF18A, ATF2, PRKACA, SOX9, TPM1, CD36, PDCD6IP, PTK6, NTRK3, CCAR2, SEMA7A, MSLN, HK2, NGF, LTB4R2, CSNK2A1, AR, CTBP1, IGF1, CEACAM1, GNE, BUB3, ANGPTL4, CDKN2A, HSPB1, ERBB2, ETV7, PPP1R13B, MAP3K1, LGALS1, RHOG, EDA2R, NTRK2, FASN, RHOQ, CASP8, YWHAZ, CYCS, PLAT, SNCG, CD63, MNX1, S100A10, ID2, NRAS, SATB1, SDCBP, TNFSF10, BIRC3, KLF5, BNIP3L, EFHD2, ITGA5, USP11, PIN1, S100A8, BCL2L11, PRDM1, XIAP, FGF2, PTPN1, SESN1, CENPF, BMP6, PHLDA1, CASP6, SESN2, BIN1, LATS1, MMP13, CLIC4, LGALS3, CTTN, QSOX1, CCN2, NAT1, SIRPA, TGFB1, MTOR, NOTCH1, AFAP1L1, MAPK10, ENDOG, TRAF6, ARHGEF7, MEGF11, EDAR, SPOP
Column: 41598_2024_62978_MOESM4_ESM.csv--Gene_Symbol

Genes (1206): CD2, PCSK6, PTGS1, TMEM252, OGDHL, PARVG, HSF4, SOSTDC1, ABAT, CD53, C3, YWHAH, TM7SF2, HLA-DQA1, AQP2, ASS1, GLYCTK, MYH10, FERMT3, ACSM2A, SLC22A6, CENPK, RAB25, DDB2, CEACAM1, USP2, CYP17A1, TNFRSF1B, SCN4B, HSPA6, PBX1, PLXND1, GPR183, CORO2B, CRTAM, TMC4, RRAD, WLS, PLCL1, SLC4A4, RAB42, HLA-DPB1, FTCD, BHMT, PFKFB4, DIAPH2, STRIP2, TNFAIP3, MARCKS, OXGR1, VNN2, NKG7, SLC4A1, CYP4F2, COL15A1, VCAN, PTGER3, LYZ, RGS1, LYN, GOT1, ARMH4, RAB29, ESRRG, ACY1, PVALB, FABP7, DNASE1L3, CRYL1, FGF9, ANXA9, SLC5A11, DEPP1, ADH1B, ARG2, VIP, GDPD3, ANGPT2, HACL1, RAP1GAP, FOLR3, IFI44L, RHBDF2, CALCRL, SLC9A9, SSPN, SLC2A12, LEAP2, TYROBP, SLC4A9, SCD5, RNASE6, INSIG2, PYCARD, SAMHD1, ICAM1, SPAG5, GABRA2, STRA6, BHMT2, APOBEC3C, SCG5, AQP11, FMO4, LPAR5, TFAP2A, COBLL1, RNASET2, SHISA2, MRLN, APEH, ANXA1, GPD1L, PLOD2, KCNJ13, GLRX5, BIN2, ADGRL4, ENTPD1, RERGL, LDHD, CA2, ALOX5, GGTA1, AP1M2, FYB1, KCNJ15, MCUB, HCK, PHGDH, CHODL, PNP, SUCLG1, KIF2A, GZMH, AKR7A3, AOAH, CUBN, SLC13A2, FCGR3B, C1QC, HYKK, RBP4, TLCD3A, TPX2, LDHA, DNAH11, IFI27, SLC16A9, SLC26A4, PPP1R3C, THEMIS2, GRAMD1C, SAT2, CYP4A11, SH2B3, EMILIN2, LAD1, GMPR, ACTG2, MIOX, PRDM1, ERP27, NOL3, GAL3ST1, VASH1, CPNE6, ANGPTL1, KCNJ2, TM6SF1, CST7, KCNK5, IGFBP3, SLC22A13, TNFAIP6, TUBB2B, VEGFA, IDNK, C16orf54, KHK, HPGD, PDLIM1, HLA-DQB1, INPP5D, DAO, PLPPR5, PCSK1N, ALDOC, SMIM5, CYP24A1, PLEK, PACRG, PRDX4, ESRP1, ANGPTL2, RASSF10, MS4A6A, ADGRF1, GSTM3, MAP4K4, PLA2R1, GPNMB, FREM1, TRIM22, UGT3A1, DLGAP5, CCL20, LHPP, CDH16, EFHD1, PTPRD, EPHX2, SLC6A19, MALL, ABCG1, TNNT2, ANXA4, HCLS1, MYO1F, GAL3ST4, JAZF1, AGXT2, SLC15A3, AFM, GLYAT, IL4I1, CXCL14, PLCXD3, ESM1, RIDA, PHYHD1, PGBD5, FUT3, KLHL3, CSPG4, MPC1, PLCD4, AXL, ISG15, CASP1, OSMR, APOL1, ANO4, PREX1, CES4A, CYP27B1, SLC22A12, HLA-DMB, PAG1, VSIG4, RAB31, FCER1G, OLFM4, MPPED2, SUOX, CCR5, ZC3HAV1L, SCARB1, PDE12, SCGN, HOGA1, CD96, CXCL5, CD86, XPNPEP2, ADA, TMEM140, PSMB8, EIF4EBP1, SPAG4, ADH6, SLC2A1, PLVAP, C1S, PCDH17, MS4A4A, ABCA1, TAGLN2, PIGR, CHST11, IL20RB, CKMT2, TGFB1, CTSH, LAIR1, ALDH1B1, TSPAN8, ABCC3, LIPA, COL4A1, SIGLEC10, FXYD4, ARL4C, ERAP2, PRAP1, GC, LST1, BTK, ACSM3, KISS1R, SLAMF8, DNAJC12, CGN, UPP2, ECRG4, IRX3, CXCL13, ENPP6, CLCNKA, SLC25A10, NR3C2, OLFML2A, SLC6A3, TYRP1, TGFBI, DDN, GPR4, SLC12A1, CNTN3, ATP6V1B1, MSC, CYP2B6, SOST, SCD, RPS6KA6, TACSTD2, PDE1A, PCDH9, SLC26A7, TMCC1, PRLR, PNPLA3, CSDC2, TTK, FABP6, NNMT, MAN1C1, ACO1, KCNE4, PLIN2, C5AR1, ACKR3, SUCNR1, PIK3CG, CD163, ATP1A1, PSMB9, APOM, LY86, HSPB8, FYB2, MT1E, DHRS11, HSD11B2, PGF, DNER, CHST15, PCK1, TLR2, ADGRE2, DTL, NPTX2, CCL18, CR2, PPP1R3B, PROM1, GAS2L3, REEP6, ASB9, TMEM213, CD14, GDA, CDH9, S100A9, CASR, NUPR1, TNFRSF4, DIRAS2, CHN2, ALDOB, TUBB6, SORCS1, LCP1, POGLUT2, FBLN2, CDH13, NCKAP1L, GSTO2, CD37, CD52, APOE, MTTP, LGALS2, ADAMDEC1, UPK1B, FOXJ3, TUBAL3, SIPA1L2, TSPAN1, NRP2, EPCAM, EGF, TMPRSS2, ANK2, SLC7A13, DUSP9, CLCN5, BEX1, ITK, ADH1C, PLAC8, OLFML2B, RARRES2, GLIPR1, GZMA, PDZK1, AHNAK2, CXCL11, HDHD3, MCAM, ITGAX, SLC15A2, RNF152, ERBB4, CEBPB, NPHS2, SLFN11, ADCY7, SUGCT, KL, COLEC11, BICDL1, MUC15, CYP2J2, CLEC14A, SLC5A10, FBLN5, LRRC19, WDR72, TCF21, C16orf89, SLC5A12, VDR, VTCN1, MS4A7, ST6GALNAC2, ACAD8, COL1A2, SLIT2, HLA-F, CD70, PTGDS, PPFIA4, SLC16A5, EGFR, TAP1, RBP7, PLPPR1, SLC17A1, LY6E, OTOGL, ALDH4A1, HILPDA, HADH, HES4, C1orf116, CRYM, PFKP, PROC, ABCA8, NQO2, PLK2, LOXL2, NAPSA, ACSS2, SCNN1G, CD93, SHROOM3, DPEP1, C1orf210, ALDH8A1, E2F8, GGH, SERPINE1, TNFSF13B, CORO1A, PCCA, HIBCH, RALYL, OAS2, RCN1, HPD, RNF145, SIRPA, EZH2, SRGN, TMED6, BCAT1, IL10RB, IFI44, SLC1A3, SUSD3, PABPC4L, WIPF1, RAD51AP1, ACAT1, IGFBP2, CSF1R, NRK, IL17RB, FCGR2A, CTSV, MT1H, TCF4, QDPR, RRM2, NMB, RGCC, IGSF6, BPHL, PC, ASAP1, C1QB, PMEPA1, UHRF1, RAPGEF3, NFASC, DNASE1, BHLHE41, TRPA1, HMGCS2, NPNT, PCK2, MCTP1, GPR65, NETO2, GPC5, PHYH, ETS1, CRYAA, ARHGEF6, INPP5J, FOLR1, GIMAP4, SKIDA1, PDGFD, RNF212B, LUM, SLC47A2, GGACT, TIMP1, CLSTN2, LGI4, SCIN, PXDN, PBK, MUC13, FHL1, RAP2B, COL21A1, COL4A5, LOX, HEY1, DEFB1, TREH, PECAM1, ARSF, MET, PCP4, NLRC5, BMPR1B, FBXL16, APOC1, HLA-DRA, NCF2, KLK1, PRRG2, SACS, RAC2, DNMT3L, KRABD3, HLA-G, PCCB, SPARCL1, KCNH6, FMO1, DMRT2, DPEP2, AIF1L, SLC39A4, APOD, TTC36, DPYS, ALDH5A1, IFI16, ASPDH, GPHN, EDN1, COL23A1, TOP2A, MCOLN3, ACOT11, LGALS9, ACMSD, F11, DCLK1, CXCR4, PANK1, ECI2, FBP1, CX3CR1, TMEM178A, RHBG, IRX2, EHF, VSIG1, SLC27A2, DOCK10, TMEM45B, SIM1, ISG20, PKM, ERO1A, MAP3K7CL, SLC36A2, MME, FABP5, COL5A2, GJA1, CD48, FAM171A1, MMP9, SLC39A14, TCIRG1, FPR3, CLIC2, AMT, CCL4, EVA1C, CD3D, PRF1, HLA-DMA, EVI2B, PPARGC1A, GRHL2, STAMBPL1, APOC3, FABP1, ARHGAP9, SORD, SMIM24, KCNK3, CP, RNF149, SLC34A1, UMOD, CAV2, AGMAT, NHERF4, ACADM, ANPEP, BDH2, FPR1, RBP5, PLG, VWF, PLAT, PTPRO, CLDN10, NTNG1, SHISA3, MTHFD2, FHIT, CDH4, DCN, THBS2, APOBEC3G, POFUT4, PLEKHO1, NOX4, RAB17, CHGB, GLDC, CA9, CD84, ARHGDIB, EMB, CTSS, GZMB, FXYD5, MAP7, NR1I3, PTTG1, SLC13A1, PIK3C2G, RGS5, GJB1, DOCK2, CLEC2B, PRR15L, NR0B2, GNLY, TFCP2L1, GATM, ABCC1, CD27, SLC27A3, CYFIP2, TKFC, AQP1, GBP5, PTHLH, CD247, CLDN8, UCHL1, SPARC, TMPRSS4, ACOX2, ACADSB, SLA, S100A2, SHMT2, NPY1R, DEGS1, CLEC7A, CCDC102B, BTC, MYADM, HK2, LIME1, IQGAP2, SULT1C2, CDCA2, PGGHG, SERPINA5, PIPOX, EMP3, GBA3, ECHDC3, MSRA, SLC25A25, FECH, LRP1B, TMEM52B, CD300A, TYMS, COL6A3, RASSF2, PROM2, ZGPAT, CALHM6, FAM169A, CXCL9, SLC60A1, CPA3, PBLD, DDC, PNCK, GRAMD4, LAMP3, ZNF385B, PDK1, PFKFB2, CA10, CYRIA, MYL3, CNDP1, COXFA4L2, TAC1, RGS10, ATP6V0A4, FAM151A, CHSY1, FUT6, NUF2, CTXN3, SLC9A2, CALU, FOXI1, C5, PSMB10, CA4, SLC12A3, ZNF503, ARPC1B, MYOM3, MTURN, CDKN1A, PLPP4, INHBB, GAS1, MAL, CAVIN3, EFCAB11, CNTN1, PDZRN3, ANK3, FAM3B, NEFL, MRO, TSPAN33, KLK7, PPP1R16B, CLDN16, TLR8, CD8A, HMOX1, TST, STAP1, NOD2, AOC1, ACAA1, EOMES, CALML3, KCNMA1, LAMA4, TNFSF9, CEP55, P2RX7, IDO1, H2BC12, LGALS1, CLDN19, HLA-E, DPP6, ZNF395, NMI, EVI2A, FKBP10, BCL2A1, SLC39A5, MLKL, MTCL1, PPP1R18, CDC50B, IKBIP, GCGR, GMFG, LILRB1, C1R, SEZ6L2, LAPTM5, NAP1L2, C1QA, RENBP, MSR1, PTPRE, GPR34, ASPM, FN1, SLC22A11, CDH3, TMEM72, TRHDE, PM20D1, P2RY8, MT1M, CMTM4, HGD, FLRT3, TRIB3, GJC1, CYP4F3, TMSB10, ETNK2, ITPR3, LCP2, TMEM174, SUSD4, PRR15, MPP7, FCAMR, CD300LF, GRB14, CXCL16, CRISP2, SLC44A4, AQP6, UBE2L6, KLHL13, SOWAHA, PMP22, CHSY3, TMEM45A, CLIC5, ACSM2B, CAV1, S100A10, CHL1, ACP3, APOH, FGF11, MT1F, LPCAT1, KRT7, AIFM1, MRAP2, TREM2, STMN3, AZGP1, DIO1, ATP6V0D2, ALAD, SPINK13, TYMP, MYOF, BTN3A1, FREM2, SLC16A1, LY96, SLC43A3, PLA2G4F, TFAP2B, C1orf162, LRRC2, CEL, ENPP3, CCND2, KLHL6, COLGALT1, SPTBN2, ANO5, PTPRC, ELMO1, LRRC25, CD36, RASD1, HS6ST2, DMGDH, CLEC5A, ALOX5AP, TBXAS1, SCNN1A, SLC2A2, ALB, FBXO21, HLA-DPA1, ATP6V0E2, NPHS1, GPT2, CPE, GABRP, TOX2, TGFA, MT1X, TYRO3, CCL5, KCNJ1, PAPPA, SEL1L3, PRSS8, TNFRSF10B, CCND1, HEPACAM2, UBE2C, CD1D, P4HA1, ACSF2, CTH, TLR3, LHX1, KCNJ10, SMTNL2, SLC2A3, BKGD, ADM, GALM, MGAM, SFXN2, GBP1, GZMK, ITGB2, PDGFRA, ELF5, SCN7A, BTN3A2, LHFPL2, HK1, AQP9, IYD, IRX1, QRFPR, SLC22A7, UQCRC1, FGR, KLF15, SLC33A2, PLP2, CPN2, SERPINH1, PYGL, VIM, PROZ, SERPINA4, BAZ1A, SEMA5B, TLR7, HRG, DACH1, SCNN1B, CSTA, ST3GAL1, GPD1, COL8A1, PAH, SPI1, ERICH4, IL10RA, ANGPTL4, SUSD2, NIBAN1, IL4R, SFRP1, GGT6, AFAP1L1, DSP, SACK1B, ETNPPL, ADORA3, NUSAP1, HPCAL1, ANGPTL3, CXCL10, SLC51B, CCL28, CYP8B1, ST8SIA4, DCXR, CTHRC1, ABCB1, RASL11B, BTN3A3, CFD, WT1, BBOX1, CAPN3, COL5A1, HAO2, ELF4, CLCNKB, FLT1, EBF2, TCEAL2, GBP2, SEC24D, QPRT, ALDH1L1, ECHS1, CDKN1C, TOX3, SLC7A7, PRC1, BIRC3, MT1G, PNPLA1, HAVCR1, GPC3, KNG1, SAP30, EDNRA, HIGD1B, HAPLN1, TNFAIP8, YEATS2, CLEC4A, ANXA3, RACGAP1, NTN4, ARHGAP24, GPR155, CD44, C5orf46, ATP6V1C2, CRHBP, CDHR2, TGM2, SELENBP1, FOXC1, PKLR, WFDC2, ITGA5, SPINK1, PLXDC1, G6PC1, SH3GL2, SLC5A2, HLX, KIF20A, SLC13A3, SLC16A10, STC2, MYC, GATA3, DIPK2B, CSF2RA, SLFN13, TCIM, CSF2RB, SLC30A2, TAGLN3, CLTRN, EMX1, FMO5, CRIP1, SLC7A8, MACROD1, SLC15A4, DDIT4, TINAG, PTH1R, TMEM91, FRAS1, ALDH1A2, COL6A2, CWH43, FCGR2B, PARM1, AOX1, FGF1, FSTL1, SLC7A9, HIGD1A, CALB1, SCN2A, NELL1, CELF2, ENO2, LAMC1, SLC23A3, VAV1, JAG2, AMDHD1, SOX11, COL1A1, RNF150, GK, LILRB2, MAL2, PNMA2, WNK4, TRIM9, RANBP3L, NFE2L3, SLC26A9, TMEM207, IGSF11, ANLN, APOLD1, KLK6, ABCA12, RGN, RDH12, KCNJ16, CGNL1, C7, MNDA, CDK18, HSPA2, SLC17A4, PPP1R1A, TNNC1, TAPBP, PCDHB14, APBB1IP, ATP6V1G3, NDNF, IL2RB, CHDH, MECOM, PLLP, CHRDL1, DOC2A, PLA2G7, PCLAF, PLXNB1, PHKA2, PAQR5, ACE2, PEPD, EGLN3, EHD2, RHCG, CYBB, HSPG2, GP2, TGFBR3, DHDH, GABARAPL1, STK39, PRIMA1, ERVMER34-1, HYAL1, CDCA7L, ALDH6A1, ENTPD5, TTC38, ITGA4, PRODH2, C3AR1, AGXT, SLC22A8, SLC38A1, PSAT1, SLC23A1, STK33, MEF2C
Column: 41598_2024_62978_MOESM6_ESM.csv--Name

Paper: PMC11130322
